Paper: PMC11844032
Source: Rummagene, which extracts columns of genes from supplementary tables. Genes are given as human symbols even where the study used another organism, and not in the table's order.

Column: 10020_2025_1125_MOESM2_ESM.pdf-2-Gene_names
Genes (10): DLAT, FH, HK1, HK2, PDHB, PGK1, PKM, SLC2A1, SNAI2, ZEB1
